Paper: PMC10589567
Source: Rummagene, which extracts columns of genes from supplementary tables. Genes are given as human symbols even where the study used another organism, and not in the table's order.

Column: medi-102-e35460.nxml--Gene
Caption: 3.9.1 software, the betweenness, closeness, and degree values were calculated using the plugin CentiScaPe **2**  Core target informationTP53CASP3PRKCAAKT1RELAPPARGNCOA2CYP1A1ESR1MAPK3STAT3JAK1MAPK1TNFPPARAPRKCB
Genes (30): PTGS2, PIK3CG, MAPK3, CYP1B1, GSTP1, GSR, HMGCR, CASP3, LDLR, CYP19A1, MTTP, CES1, MAPK1, SOD1, ABCC3, PPARG, CBR1, SREBF1, CAT, APOB, AKT1, ESR1, CYP1A2, CYP1A1, BCL2, PPARA, RELA, PTGS1, ADIPOQ, FASN

Column: medi-102-e35460.nxml--Gene_1
Genes (30): STAT3, SOCS3, ABCC2, NCOA2, ESRRB, CFTR, BAX, ABCB1, CEBPB, NFE2L2, AFP, CDKN1A, PTK2B, ESRRA, CYP2E1, TNF, GPT, ARNT, CYP3A4, PARP1, AHR, IL6, TP53, HMOX1, CCND1, JAK1, CCL2, ACTB, ALPL, GCLC

Column: medi-102-e35460.nxml--Gene_2
Genes (29): ACTA2, SLC2A1, SLCO1B3, CPT1A, UGT1A9, SLC2A4, GPX1, PON1, MAP3K5, CXCL8, ACAT1, SLCO1B1, PRKCA, UCP1, UGT1A8, TPO, PSEN2, SNAI1, UGT1A7, VCAM1, SERPINE1, PRKCB, SPP1, SLCO2B1, PROM1, CTSD, APP, TGFB1, UGT1A10

Column: medi-102-e35460.nxml--Core_target
Genes (16): ESR1, PRKCB, PPARA, PPARG, RELA, TP53, CASP3, MAPK1, TNF, AKT1, STAT3, JAK1, NCOA2, MAPK3, CYP1A1, PRKCA
